Paper: PMC4789788 (part 2 of 2)
Source: Rummagene, which extracts columns of genes from supplementary tables. Genes are given as human symbols even where the study used another organism, and not in the table's order.

Column: srep23035-s4.xls-Supplementary_Table_S6B-Supplementary_Table_S6B_Summary_of_ER-MGs_in_the_ER-MGIN_in_ovarian_cancer
Caption: Supplementary Table S6
Genes (1438): ABCF2, ABL1, ACBD3, ACLY, ACOT13, ACSL3, ACTA2, ACTG1, ACTL8, ACTR2, ACTR3, ADAM10, ADAM17, ADAM22, ADAR, ADD1, ADD3, ADGRA2, ADH5, ADNP, ADRM1, AHCY, AHCYL1, AHNAK, AHSA1, AIMP1, AKR1A1, AKT1, ALDH9A1, ALDOA, ALG5, ALMS1, ANAPC13, ANP32A, ANP32E, ANXA1, ANXA11, ANXA2, ANXA5, ANXA7, AP2M1, AP3D1, AP3S1, APEH, APEX1, APH1A, APLP2, AQP6, ARCN1, ARF1, ARF3, ARF5, ARFGEF1, ARHGAP1, ARHGAP29, ARHGDIB, ARHGEF28, ARID1A, ARID4B, ARL4C, ARL5A, ARL6IP1, ARL6IP5, ARL8B, ARMCX2, ARPC2, ARPC3, ARPC5, ARPC5L, ARPP19, ARVCF, ASNSD1, ASS1, ATF4, ATIC, ATP13A1, ATP1A1, ATP1B1, ATP1B3, ATP2A2, ATP2B4, ATP5F1A, ATP5F1B, ATP5F1C, ATP5F1E, ATP5MC2, ATP5MC3, ATP5PB, ATP5PD, ATP5PF, ATP5PO, ATP6AP1, ATP6V0B, ATP6V0C, ATP6V0D1, ATP6V0E1, ATP6V1D, ATP6V1F, ATP6V1G1, ATP6V1H, ATXN10, AUP1, AURKAIP1, AVPR1B, AZIN1, B2M, B4GALT5, BAG3, BAG5, BAG6, BANF1, BCAN, BCAP31, BCL2L1, BCL6, BCLAF1, BEX3, BHLHE40, BIRC2, BLCAP, BMP4, BMP7, BRD2, BRD3, BRD4, BRF2, BSCL2, BSG, BTBD1, BUD23, BZW1, CA9, CADM3, CALM1, CALM2, CALR, CAMSAP2, CANX, CAP1, CAPN10, CAPN2, CAPNS1, CAPRIN1, CAPZA1, CAPZA2, CAPZB, CARS1, CBX1, CBX3, CCDC47, CCDC92, CCNC, CCNG1, CCNH, CCNI, CCS, CCT3, CCT4, CCT5, CCT6A, CCT7, CCT8, CD164, CD4, CD46, CD47, CD48, CD55, CD59, CD6, CD63, CD74, CD81, CD9, CD99, CDC42, CDC42EP4, CDC42SE1, CDC5L, CDH1, CDIPT, CDK1, CDK2AP1, CDK4, CDKN1B, CDV3, CEACAM3, CEBPB, CEBPD, CELF1, CEPT1, CETN2, CFDP1, CFI, CGA, CHCHD2, CHD4, CHERP, CHMP2A, CHMP5, CHRNB2, CIAO2B, CIB1, CILP, CISH, CKS2, CLDN17, CLDN3, CLIC1, CLIC4, CLNS1A, CLSTN1, CLTA, CLTC, CMPK1, CMTM6, CNBP, CNIH1, CNOT2, CNOT7, CNP, CNPY2, COL4A2, COL6A2, COMMD4, COMT, COPA, COPB1, COPB2, COPE, COPG1, COPS2, COPS5, COPS6, COPS7A, COPS8, COX4I1, COX5A, COX5B, COX6A1, COX6B1, COX6C, COX7A2, COX7A2L, COX7B, COX8A, COXFA4, CPNE3, CRAT, CRCP, CREBL2, CREG1, CRIP2, CSDE1, CSNK1A1, CSNK1D, CSNK2B, CST3, CSTB, CTBP1, CTBP2, CTCF, CTNNA1, CTNNB1, CTSB, CTTN, CUL1, CUL3, CUL4B, CUTA, CXADR, CYCS, CYFIP1, CYP27A1, CYP3A4, CYP4A11, CYTH4, DAD1, DAG1, DAP3, DARS1, DBI, DCXR, DDOST, DDR1, DDX1, DDX18, DDX3X, DDX41, DDX42, DDX5, DECR1, DEK, DENR, DHX16, DHX9, DIABLO, DIAPH1, DLD, DMTF1, DNAH3, DNAJA1, DNAJB1, DND1, DNTTIP2, DPF2, DPM1, DPYSL3, DRAP1, DRP2, DSG2, DST, DSTN, DUSP6, DUT, DXO, DYNC1H1, DYNC1I2, DYNLL1, DYNLRB1, DYNLT1, DYNLT3, DYRK1A, EAPP, EBAG9, ECHS1, EDA, EDF1, EEF1A1, EEF1B2, EEF1D, EEF1G, EEF2, EFCAB14, EFEMP1, EFNB3, EFR3A, EGFR, EID1, EIF1, EIF1B, EIF2AK1, EIF2AK2, EIF2B1, EIF2S2, EIF3A, EIF3E, EIF3F, EIF3G, EIF3H, EIF3I, EIF3K, EIF3M, EIF4A1, EIF4A2, EIF4A3, EIF4G1, EIF4G2, EIF4H, EIF5A, EIF6, ELAVL1, ELOA, ELOB, ELOC, ELOVL5, EMC3, EMC6, ENO1, ENSA, EPAS1, EPCAM, EPRS1, EPS15L1, ERBIN, ERGIC3, ERH, ERP29, ERP44, ESD, ESR1, ETFA, EWSR1, EXOC7, EXOSC7, EZR, FAF1, FAM120A, FAM153A, FAM3C, FAU, FBL, FBXO42, FCMR, FDFT1, FDPS, FEZ2, FIBP, FKBP1A, FKBP3, FKBP9, FLNA, FMO4, FMR1, FNDC4, FNTA, FSCN3, FTL, FTO, FUCA1, FUS, FUT6, FXR1, G3BP1, G3BP2, GABARAP, GALNT2, GANAB, GAPDH, GCC1, GFOD2, GFPT1, GJA1, GJC2, GLI3, GLO1, GLP1R, GLUD1, GM2A, GNAI3, GNAQ, GNAS, GNB1, GNB2, GNG10, GNG5, GNL3, GNS, GOLGA5, GOLGA7, GOLPH3, GOLPH3L, GORASP2, GPBP1L1, GPI, GPRC5B, GPRIN2, GPS1, GPX1, GPX4, GRIP2, GRK6, GRN, GRWD1, GSPT1, GSTK1, GSTM4, GSTM5, GSTO1, GSTP1, GTF2A2, GTF2H5, GTF3A, GTPBP1, GTPBP4, GUK1, GUSB, GYG1, GYPB, H1-10, H2AX, H2AZ1, H2AZ2, HADHB, HARS1, HAUS5, HAX1, HCFC1, HDAC1, HDAC2, HDDC2, HDLBP, HEBP2, HECW1, HERPUD1, HEXA, HEXB, HEY1, HFE, HHLA1, HIF1A, HIGD1A, HINT1, HK1, HLA-A, HLA-B, HLA-C, HLA-F, HLA-G, HMG20B, HMGB1, HMGB2, HMGN1, HMGN2, HMGN3, HMX1, HNF1B, HNRNPA0, HNRNPA1, HNRNPA2B1, HNRNPA3, HNRNPAB, HNRNPC, HNRNPD, HNRNPDL, HNRNPH1, HNRNPH3, HNRNPK, HNRNPL, HNRNPM, HNRNPU, HOXC11, HPRT1, HSD17B12, HSD17B4, HSP90AA1, HSP90B1, HSPA4, HSPA5, HSPB1, HSPD1, HSPE1, HSPH1, HTRA2, HUWE1, HYOU1, IARS1, IARS2, ICOSLG, IDH1, IDH2, IDH3B, IDH3G, IFFO1, IFI16, IFI27, IFITM1, IFITM2, IFITM3, IFNGR1, IFNGR2, IFT20, IFT25, IFT46, IFT52, IFT57, IGFBP2, IKBKE, IL11, IL13RA1, IL6ST, ILF2, ILF3, IMMT, IMP4, IMPDH2, ING4, INPP5D, IP6K1, IPO7, IPO9, IQGAP1, IRAG2, IRF9, ISCU, ITGAV, ITGB1, ITM2B, ITPR3, JAK1, JAK3, JTB, JUNB, JUND, KANK2, KARS1, KCMF1, KCTD12, KCTD2, KDELR2, KDM3A, KDM3B, KDM5C, KEAP1, KHDRBS1, KHSRP, KIDINS220, KIF5B, KLF10, KLF7, KLHDC10, KLHDC2, KMT2A, KPNA2, KPNB1, KRAS, KRCC1, KRT18, KRT19, KRT8, KRTAP5-8, KTN1, KYNU, LAMC1, LAMP1, LAMTOR5, LAP3, LAPTM4A, LAPTM4B, LASP1, LDHA, LDHB, LEPROT, LGALS1, LGALS3, LGALS3BP, LILRB3, LIMS1, LMO4, LRBA, LRCH4, LRP10, LRPPRC, LRRC32, LRRC47, LRRC59, LRRC8D, LSM1, LSM14A, LSM5, LSR, LTA4H, LTBP3, LY6E, LYPLA1, MACROH2A1, MAEA, MAFB, MAGED1, MAGOH, MAP3K19, MAP4, MAPK1IP1L, MAPKAPK2, MAPRE1, MARCHF6, MARCKS, MAT2A, MAT2B, MATR3, MBD1, MBNL1, MBOAT2, MCL1, MCM6, MCTS1, MDH1, MDH2, MDK, MEAF6, MED13, MED28, MEF2A, MEIS1, MEN1, METTL3, METTL5, MFSD1, MGAT2, MGST3, MICU2, MID2, MIF, MKRN1, MLF2, MMADHC, MME, MOAP1, MORF4L1, MORF4L2, MPHOSPH10, MPP2, MPRIP, MRFAP1L1, MRPL13, MRPL15, MRPL20, MRPL22, MRPL3, MRPL39, MRPL46, MRPL49, MRPS7, MSH6, MSN, MSRB2, MTA1, MTCH1, MTDH, MTHFD2, MTIF2, MTMR9, MTX2, MXRA7, MYBPC3, MYCBP, MYH9, MYL12A, MYL12B, MYL6, MYO19, MYO1C, MYO7A, MYO9A, MYOF, MZT2A, NAA38, NAA50, NACA, NAE1, NANS, NAP1L1, NARS1, NASP, NAT9, NBN, NBR1, NCBP2, NCKAP1, NCOA2, NCOA4, NCOA6, NCOR2, NCR2, NDFIP1, NDUFA1, NDUFA10, NDUFA2, NDUFA3, NDUFA6, NDUFA7, NDUFA8, NDUFAB1, NDUFAF3, NDUFB1, NDUFB11, NDUFB4, NDUFB5, NDUFB6, NDUFB8, NDUFC1, NDUFC2, NDUFS3, NDUFS8, NDUFV1, NDUFV2, NEK11, NEK7, NELFCD, NET1, NFE2L2, NFYC, NGRN, NHP2, NIPA2, NIPAL2, NIPSNAP2, NISCH, NME1, NOD1, NOL11, NOL7, NOLC1, NOP10, NOP53, NOP56, NOS1AP, NOSIP, NOTCH2, NPC2, NPM3, NPTN, NR6A1, NRIP1, NSA2, NSL1, NUCB1, NUCKS1, NUCLEOLIN, NUDC, NUMA1, NUP153, NUP43, NUP62, NUP85, NUSAP1, NUTF2, NXF1, NXPH3, OAZ1, OBSL1, OCA2, ODC1, OLA1, OLFM1, OPHN1, OSBPL9, OTUB1, P4HB, PABPC1, PABPC3, PABPC4, PAFAH1B1, PAICS, PAM, PAPOLA, PAPPA2, PAPSS1, PARK7, PARP1, PARP16, PBX1, PCBP1, PCBP2, PCMT1, PCNA, PCNP, PDCD10, PDCD11, PDCD4, PDCD6, PDCD6IP, PDGFC, PDHA1, PDHB, PDIA3, PDIA6, PDLIM5, PDXDC1, PEA15, PEBP1, PEF1, PFDN2, PFDN5, PFN1, PGAM1, PGF, PGLS, PGM1, PHB1, PHB2, PHF11, PICALM, PIDD1, PIGF, PITRM1, PKM, PLAAT4, PLCD1, PLEK, PLIN1, PLOD2, PLTP, PLXNB2, PNMA1, PNMA8A, POLD2, POLR1B, POLR1D, POLR2B, POLR2E, POLR2G, POLR2H, POLR2I, POLR2J, POLR2K, POLR2L, POMP, POR, PPA1, PPDPF, PPIA, PPIB, PPM1G, PPP1CA, PPP1CB, PPP1CC, PPP1R14B, PPP2CA, PPP2CB, PPP4C, PPP4R1, PPP6C, PPT1, PRDX1, PRDX2, PRDX4, PRDX6, PRKCI, PRKCSH, PRKD2, PRMT1, PRNP, PRP4K, PRPF40A, PRPF8, PRPH, PRR13, PSAP, PSENEN, PSMA1, PSMA2, PSMA3, PSMA4, PSMA6, PSMA7, PSMB1, PSMB2, PSMB3, PSMB4, PSMB5, PSMB6, PSMB7, PSMC1, PSMC2, PSMC5, PSMD1, PSMD11, PSMD14, PSMD2, PSMD4, PSMD6, PSMD7, PSMD8, PSME4, PSMG2, PTBP1, PTCD3, PTDSS1, PTGES3, PTK2, PTOV1, PTP4A2, PTPN11, PTTG1IP, PUM2, PWP1, RAB11A, RAB13, RAB1A, RAB2A, RAB36, RAB3GAP1, RAB5A, RAB5B, RAB6A, RAB6B, RAB7A, RAB8A, RABGAP1, RABGGTB, RACGAP1, RACK1, RAD21, RAD23A, RAD23B, RAF1, RAN, RANBP1, RAP1B, RARS1, RASA1, RB1CC1, RBBP4, RBBP7, RBM10, RBM14, RBM23, RBM39, RBM42, RBMS1, RBMX, RDX, REEP5, RERE, REST, RET, RETREG2, REXO2, RFC4, RGS10, RHEB, RHOA, RHOC, RIOK3, RNASET2, RNF11, RNF122, RNF139, RNF4, RNF7, RNH1, RNPEP, RNPS1, RO60, ROCK1, RPA1, RPF1, RPIA, RPL11, RPL13, RPL13A, RPL14, RPL15, RPL18, RPL19, RPL22, RPL23, RPL24, RPL27, RPL28, RPL29, RPL30, RPL35, RPL35A, RPL36, RPL36A, RPL36AL, RPL37, RPL4, RPL5, RPL6, RPL7, RPL8, RPL9, RPLP0, RPLP1, RPLP2, RPN1, RPN2, RPS10, RPS13, RPS14, RPS15, RPS15A, RPS16, RPS19, RPS20, RPS23, RPS24, RPS25, RPS26, RPS27, RPS27A, RPS27L, RPS29, RPS3, RPS4X, RPS5, RPS7, RPS8, RPS9, RRAGA, RRBP1, RREB1, RSRC2, RTL8C, RTN3, RTN4, RYK, S100A10, S100A11, S100A6, SAFB, SARAF, SCAMP1, SCNN1A, SCP2, SDCBP, SDHA, SEC11A, SEC13, SEC24C, SEC31A, SEC61A1, SEC61B, SEC61G, SEC62, SEMA4F, SEMA4G, SEPHS2, SEPTIN11, SEPTIN7, SERBP1, SERF2, SERP1, SERPING1, SERPINH1, SET, SETD5, SF1, SF3A3, SF3B1, SF3B2, SF3B5, SFPQ, SFTPB, SH3BGRL, SH3BGRL3, SH3BP2, SH3GL1, SH3YL1, SHC1, SIAH1, SIVA1, SKIC8, SKP1, SLBP, SLC17A7, SLC22A14, SLC25A16, SLC25A3, SLC25A5, SLC25A6, SLC30A1, SLC30A3, SLC35E1, SLC38A2, SLC39A6, SLC75A1, SMAD2, SMAP1, SMARCB1, SMC1A, SMG7, SNRNP200, SNRNP70, SNRPA, SNRPA1, SNRPB, SNRPB2, SNRPD1, SNRPD2, SNRPD3, SNRPE, SNRPF, SNRPG, SNU13, SNX11, SOD1, SON, SORD, SOX17, SP3, SPATS2L, SPCS1, SPCS3, SPEN, SPG21, SPINT2, SPMAP2, SPTAN1, SPTBN1, SPTLC1, SQLE, SQSTM1, SRI, SRP14, SRP19, SRP72, SRP9, SRPRA, SRPRB, SRRM1, SRRT, SRSF11, SRSF2, SRSF3, SRSF5, SRSF7, SRSF8, SRSF9, SSB, SSBP1, SSR1, SSR2, SSR4, ST13, ST7, STAG2, STARD7, STAT3, STAU1, STIP1, STK24, STK38, STRADA, STRAP, STUB1, SUCLG1, SUCLG2, SUMO1, SUMO2, SUMO3, SUN1, SUZ12, SVEP1, SYNCRIP, SYNGR2, TAC3, TACC1, TAF10, TAF1D, TAF7, TALDO1, TAOK1, TAPBP, TARDBP, TARS1, TAX1BP1, TAX1BP3, TBC1D5, TBCA, TBCB, TBXA2R, TCAF1, TCEA1, TCEAL4, TCEAL9, TCP1, TCTN2, TECR, TEK, TESK2, TFAP4, TFDP1, TFG, TFRC, TGIF1, TGOLN2, THOC7, TIA1, TIMCC, TIMM17A, TIMP1, TJP1, TKT, TLE5, TM2D3, TM9SF1, TM9SF2, TM9SF3, TMA7, TMBIM6, TMCO1, TMED10, TMED2, TMED9, TMEM106C, TMEM123, TMEM134, TMEM147, TMEM59, TMEM70, TMEM87A, TMPRSS15, TMSB10, TMX2, TNFRSF1A, TNIP1, TNS1, TNS3, TOB1, TOMM20, TOP1, TOP2B, TOR1AIP1, TPD52, TPD52L2, TPI1, TPM1, TPRKB, TPT1, TRA2B, TRAM1, TRAPPC4, TRIB1, TRIM28, TRIP12, TRIP6, TRMT112, TSC22D1, TSEN34, TSN, TSNAX, TSPAN3, TSPAN31, TSPAN32, TSPO, TSPYL1, TTC3, TTR, TUB, TUBA1B, TUBA1C, TUBB, TUBB3, TUBB4B, TUFM, TUG1, TWF1, TXN, TXNDC15, TXNL1, TXNL4A, TXNL4B, TXNRD1, U2AF1, U2SURP, UAP1, UBA1, UBA2, UBA52, UBAC1, UBAP1, UBC, UBE2A, UBE2D2, UBE2D3, UBE2E1, UBE2E3, UBE2G1, UBE2I, UBE2L3, UBE2M, UBE2NL, UBE2O, UBE2Q1, UBE2S, UBE4A, UBP1, UBR4, UBXN1, UFC1, UGP2, UNC50, UQCR10, UQCR11, UQCRB, UQCRC1, UQCRQ, USP1, USP14, USP22, USP33, USP9X, UTP18, UXT, VAMP8, VAPA, VBP1, VCL, VCP, VDAC1, VDAC2, VEZF1, VGLL4, VIM, VOPP1, VPS26A, VPS28, VPS35, VTI1B, WAC, WDR1, WDR13, WDR26, WDR45, WDR45B, WFDC2, WNT10B, WNT6, WSB2, WT1, WWP2, WWTR1, XDH, XPO1, XRCC5, XRCC6, YBX1, YBX3, YIF1A, YIPF3, YME1L1, YPEL5, YTHDC1, YTHDF2, YTHDF3, YWHAB, YWHAE, YWHAQ, YY1, YY1AP1, ZBED5, ZBTB43, ZC3H11A, ZC3H4, ZFAND3, ZFAND5, ZFAND6, ZFC3H1, ZFP36L1, ZFP36L2, ZFR, ZKSCAN3, ZMIZ1, ZMPSTE24, ZNF146, ZNF207, ZNF236, ZNF324, ZNF410, ZNF574, ZNF611, ZNF638, ZNF706, ZNF747
